Paper: PMC11605448
Gene lists read by software from the paper's tables and supplementary files (Rummagene). Names were converted to human gene symbols, whatever the organism studied; row order is not kept.

Column: mmc2.xlsx-Table_S3-Unnamed_5
Genes (1035): ABCA3 ABCB9 ABHD16A ABLIM2 ABR ABRA ACAP2 ACAP3 ACBD6 ACE ACP5 ACTG2 ACTN1 ACTR3C ACTRT2 ADAMTS10 ADAMTS15 ADAMTS2 ADAMTSL4 ADARB2 ADCY3 ADGRB2 ADORA2A ADPRHL1 ADSS1 AGAP1 AGO2 AGPAT1 AGRN AHDC1 AIFM2 ALAS1 ALDH3B2 ALDH8A1 ALKAL1 ALOX15 ALOX5 ALOXE3 ALPI AMZ1 ANK1 ANKLE2 ANKRD45 ANKS1B ANP32E ANTKMT ANXA11 AOX1 AP1G2 AP2A2 APBA1 APOA4 APPL2 ARAP1 ARF6 ARHGAP26 ARHGAP33 ARHGAP44 ARHGAP45 ARHGEF1 ARHGEF10 ARHGEF12 ARHGEF25 ARHGEF7 ARL5C ARSA ASAP2 ASB13 ASGR2 ASIC4 ATAD3A ATF6B ATG16L1 ATG7 ATG9A ATP10A ATP11A ATP13A2 ATP2B2 AXIN1 AXIN2 B4GALNT4 B9D1 BAIAP2 BANP BARX1 BCL11A BCR BEND3 BEND7 BIRC6 BLCAP BLK BLNK BMP1 BNIP3 BPHL BRD2 BSN BTBD2 C10orf71 C11orf24 C19orf18 C1R C1RL C1orf159 C1orf162 C1orf210 C1orf94 C2orf66 CACNA1C CACNA2D2 CADM3 CALHM2 CAMK2B CAMKK1 CAND2 CAPN15 CARD11 CARD14 CARMIL2 CARS2 CASQ1 CASZ1 CAVIN2 CBARP CBFA2T3 CBX7 CC2D2A CCDC12 CCDC13 CCDC144A CCDC40 CCDC80 CCDC85A CCDC85C CCDC88B CCDC88C CCDC9 CCHCR1 CCNY CCR7 CCRL2 CCZ1B CD28 CD7 CD8A CD9 CDH4 CDHR1 CDHR2 CDK10 CDK18 CDKN2AIP CDO1 CELF4 CELSR3 CEMIP CEP164 CEP170B CEP72 CES5A CFAP299 CFAP46 CFAP92 CGNL1 CHD7 CHD8 CHI3L2 CHID1 CHKA CHLSN CHMP2A CHRD CHRNB4 CHST13 CIBAR2 CINP CLDN10 CLDN18 CLIC1 CLIP2 CLPB CLSTN1 CLYBL CMIP CMTM7 CNGA4 CNIH3 CNN1 CNPPD1 COA1 COG8 COL11A2 COL13A1 COL18A1 COL23A1 COL25A1 COL5A1 COL6A3 COMT CORO1B CORO7 COTL1 CPAP CPNE7 CPT1C CPXM2 CPZ CRAMP1 CRCT1 CREBBP CRTC1 CRTC2 CSGALNACT1 CSH2 CSNK1D CSPG4 CTBP1 CTDP1 CTIF CTNNA2 CTNNBIP1 CTSB CUBN CUX1 CXCR5 CYB561A3 CYBA CYP17A1 CYP26B1 CYRIA CYSTM1 CYTH1 D2HGDH DAGLA DAPK3 DBH DCBLD2 DDX11 DEAF1 DENND2B DENND3 DENND4A DERA DES DGKH DGKQ DGLUCY DHCR24 DHRS7C DHRS9 DHX30 DISP2 DISP3 DKK2 DLG5 DLGAP2 DLX4 DNAAF5 DNAH17 DNAJB8 DNMT3A DOCK4 DOHH DPPA2 DSCAML1 DSTN DTNBP1 DTX2 DTX4 DTYMK DVL3 DYRK1B ECHS1 ECI1 EEF2 EFNA2 EHD1 EHD4 EHMT2 EIF1 EIF3B EIF3E EIPR1 ELANE ELL ENO3 ENPP7 ENTR1 EPHB3 EPPK1 ERC2 ERN2 ESPNL EXD3 EXOC2 EXOC3L4 F2 FAHD2B FAM107A FAM167A FARP1 FARS2 FASTKD4 FAXC FBF1 FBXL19 FBXO31 FBXW8 FCER2 FCGRT FER1L5 FFAR2 FGD5 FGFR2 FKBP10 FLI1 FMN2 FN3K FOXK1 FOXK2 FOXN3 FOXR1 FOXRED2 FRMD5 FRMD8 FTCD FUT6 FZR1 GABBR1 GALNT13 GALNT18 GAREM1 GATA3 GATA4 GATB GBX1 GDF11 GDF2 GDF5 GFI1 GFPT2 GGACT GGNBP2 GGT5 GIGYF1 GIT1 GIT2 GLB1 GLB1L2 GLB1L3 GLI2 GLIS1 GLRA3 GLYAT GNB1L GNB3 GNG7 GNL1 GOLGA3 GPATCH8 GPIHBP1 GPR137B GPR142 GPR153 GPR179 GPR20 GPSM1 GRAMD4 GRB10 GRHL3 GRIN2A GRIN2C GRK5 GRK6 GRN GTF2H4 GTF3C1 H1-7 H4C11 H4C12 HCRT HDAC1 HDAC4 HDLBP HEXD HEXIM1 HHIPL1 HIP1 HIPK4 HK3 HNRNPUL2 HOXA7 HOXC13 HPSE2 HPX HRH1 HS3ST3B1 HS6ST1 HSPA1L HTR4 HTRA1 HYOU1 ICA1 ICE2 ID2 IFFO1 IFT140 IGDCC3 IGFBP4 IGFBP6 IGFBP7 IGLON5 IL10 IL17B IL36R ILF3 IMP4 INPP1 INPP5A INPP5J INSC INSL3 INTS1 INTS11 INTS6 IQCE IQCK IQSEC1 IRF5 ITGB7 ITM2C ITPKB ITPR3 ITPRIP IWS1 JARID2 JPH3 KALRN KANK2 KAT5 KCNA5 KCNAB2 KCNC4 KCNG3 KCNK16 KCNK7 KCNMA1 KCNQ2 KCP KDM2B KDM4A KDM4B KIF1A KIF26A KLF16 KLF7 KLHDC9 KLHL25 KLHL29 KRT7 KRT82 KRTAP5-7 LAMB1 LAMB2 LAMP5 LARGE1 LARP4B LCN10 LCP2 LHFPL5 LHPP LMF1 LMNB2 LMTK1 LONP1 LPCAT1 LRP1 LRPAP1 LRRC1 LRRC32 LRRC45 LRRN1 LSM7 LTA LTO1 LY6G5C MACF1 MAD1L1 MAD2L1BP MADD MAGI1 MAP2K2 MAP3K6 MAP4 MAPK8IP3 MAST1 MB21D2 MBP MCC MCF2L MDC1 MED16 MELTF MFAP2 MFSD2A MGA MGMT MIA MICAL3 MIER2 MKNK2 MLLT6 MLNR MME MN1 MORN1 MPPE1 MRGPRX1 MRM1 MROH7 MRPS27 MSC MSGN1 MSI2 MT1F MTA1 MTCH1 MTHFD1L MTHFSD MTSS1 MTSS2 MUC21 MVP MYH11 MYH6 MYO15A MYO1C MYO1D MYOF MYT1L MZT2B NADSYN1 NAPG NARF NAV1 NCALD NCDN NCLN NCOR2 NCR3 NDUFV1 NEDD4L NEU1 NFATC1 NGEF NGF NHSL1 NISCH NOP58 NOS1 NOTCH3 NOVA2 NPAS2 NPHP4 NPTX2 NR5A2 NRGN NRSN1 NRXN1 NSD2 NSFL1C NSMAF NSUN7 NTM NTNG2 NUMBL NXN NYNRIN OASL OBSCN OBSL1 OCA2 ODAD1 ODC1 OR10A4 OR10V1 OR10Z1 ORC4 OTOA OTP OTUD4 OTUD7B OVOL1 OXNAD1 P2RX4 P4HA2 PACSIN1 PAG1 PAK4 PAK6 PALD1 PALM2AKAP2 PAOX PARD3 PARP8 PC PCBD1 PCDH1 PCGF3 PDE2A PDGFA PDK2 PDLIM3 PDZRN3 PEBP4 PEMT PEPD PEX11G PFKFB3 PGBD5 PGLS PHETA2 PHF5A PHLDB1 PHLPP1 PHYKPL PIGS PIK3R2 PIK3R5 PIP4K2B PISD PLCL2 PLEKHA6 PLEKHG4B PLEKHG7 PLEKHH1 PLEKHM2 PLXNA2 PLXNA4 PLXNC1 PMEPA1 PNPLA6 PNPLA7 PODXL2 POLE POLR1A POLR3E POR POU2F1 POU3F1 PPARD PPFIA3 PPM1L PPP1R10 PPP1R12A PPP1R13L PPP2R2D PPP6R2 PRAG1 PRDM16 PRDM6 PREX1 PRKAG2 PRKAR1B PRKCZ PRKG1 PRKRIP1 PRMT7 PRPF8 PRR5-ARHGAP8 PRR5L PRSS27 PRSS36 PRSS8 PRX PSG1 PSG6 PSKH2 PSMB3 PTAFR PTDSS2 PTP4A3 PTPN6 PTPRG PTPRJ PTPRN2 PTPRS PUS7 PXDN PXK PXN PYGM QSOX2 RAB11A RAB11FIP3 RAB27A RAB36 RAB40B RAB40C RAI1 RANGAP1 RAPGEF5 RASA3 RASGRF2 RASSF2 RAVER1 RBFA RBFOX3 RBM38 RBM47 RBP1 RCAN3 RCL1 RET REXO1 RFLNA RFLNB RFX2 RGR RGS17 RHBDD2 RHOB RHOD RIPOR3 RNF11 RNF126 RNF220 RNH1 ROM1 RPAP1 RPH3A RPL36 RPL37A RPL3L RPS6KA2 RPS6KB2 RPTOR RRM2 RRP1 RRP9 RSPH9 RUNX3 RUVBL1 RXRA RXRB SAC3D1 SAMD4A SAMD4B SARNP SART1 SCAMP2 SCD SCHIP1 SCN4A SCNN1D SDF4 SDK1 SDS SEMA3B SEMA5A SEMA6A SENP3 SERBP1 SERINC2 SERTAD1 SETD1B SFMBT1 SFN SFT2D2 SFXN3 SGCA SGPL1 SH2B1 SH2B3 SH2D4B SH3PXD2A SH3PXD2B SHISA5 SIM1 SIPA1L3 SIT1 SKI SKP1 SLC11A1 SLC12A4 SLC12A7 SLC20A2 SLC22A11 SLC22A23 SLC22A7 SLC25A34 SLC25A44 SLC26A9 SLC27A5 SLC29A2 SLC2A7 SLC2A9 SLC33A1 SLC35B4 SLC38A10 SLC39A11 SLC39A13 SLC39A7 SLC41A3 SLC44A4 SLC45A4 SLC66A2 SLC6A5 SLC6A6 SLC7A10 SLC7A5 SLC9A1 SLC9A3 SLC9A9 SLC9D1 SLCO2A1 SLFN13 SLITRK1 SMAD3 SMAD7 SMARCB1 SMIM12 SMOX SMTNL1 SMYD3 SNED1 SNRPB SNRPB2 SNX25 SNX29 SORL1 SOS1 SOX14 SOX5 SOX9 SP9 SPATA2L SPATA33 SPEN SPHKAP SPIRE2 SPMIP8 SPMIP9 SPNS1 SPTBN1 SPTBN2 SRRM2 SS18L1 SSB SSTR1 ST14 ST6GALNAC3 ST8SIA5 ST8SIA6 STAB1 STAMBP STAT5A STIM1 STK24 STK31 STK32C SUGP2 SULF2 SUN1 SUPT16H SYNE3 SYNGR1 TACC2 TAFA5 TAS1R3 TBC1D16 TBC1D22A TBC1D9B TBL3 TBR1 TBX10 TCERG1L TCF25 TCF3 TCF7L2 TCHP TCN2 TDRD7 TEAD4 TECPR1 TELO2 TENM4 TENT5B TERT TFAP2B TFEB TFIP11 TG TGFBI THBS3 THOP1 TIAM2 TIGIT TJAP1 TKFC TMCC2 TMCO4 TMEM108 TMEM131L TMEM150B TMEM184B TMEM201 TMEM229A TMEM273 TMEM53 TMEM63B TMEM8B TMEM91 TMUB2 TNC TNFRSF19 TNFRSF1A TNFRSF1B TNKS TNNI1 TNRC18 TNS2 TNXB TOLLIP TOM1L1 TOMM7 TOP1MT TPM4 TRAP1 TRAPPC12 TRAPPC9 TRERF1 TRIM15 TRIM26 TRIM27 TRIM62 TRIO TRMT61A TRRAP TSC2 TSEN54 TSNARE1 TTBK1 TTLL10 TTLL11 TTLL12 TTR TTYH3 TUBB TUBB2B TWIST1 TXNRD2 UBE2G2 UBE2I UBE2K UBE2O UBE2Q1 UCP3 UGT3A2 UQCR11 USO1 USP22 USP36 USP7 UST UVSSA VAC14 VARS2 VEGFC VGLL4 VILL VOPP1 VPS26B VPS28 VPS4A VSTM2B VSX2 VTI1A VWA5B2 VWA7 VWCE VXN WDR5 WDR83 WFIKKN1 WFS1 WIZ WLS WNT10A WNT2B WNT7A WNT8A WRAP73 XAB2 XRCC3 XTBD1 XYLT1 YJU2B YTHDC2 YWHAG ZBTB16 ZBTB4 ZBTB7A ZC3H18 ZC3H3 ZC3H7A ZDHHC1 ZDHHC14 ZDHHC19 ZDHHC7 ZFAND4 ZFP3 ZFP36L2 ZFPM1 ZFYVE28 ZIC5 ZMIZ1 ZNF195 ZNF311 ZNF334 ZNF408 ZNF423 ZNF425 ZNF445 ZNF451 ZNF563 ZNF589 ZNF763 ZNF787 ZNF808 ZSCAN10 ZSCAN32 ZSWIM8

Column: mmc2.xlsx-Table_S12-Unnamed_9
Genes (338): ABCA3 ABHD16A ABRA ACAP3 ACTRT2 ADAMTSL4 ADARB2 ADCY3 AGO2 AGPAT1 AIFM2 ALAS1 ALKAL1 ALOX15 ALOX5 ANKS1B ANXA11 ARHGAP45 ARHGEF25 ARL5C ASB13 ASGR2 ASIC4 ATG16L1 ATP10A AXIN1 B4GALNT4 BLK BMP1 BNIP3 BSN C19orf18 C2orf66 CACNA2D2 CAND2 CC2D2A CCDC13 CCDC40 CCDC88B CCRL2 CD9 CDK10 CDK18 CDO1 CEP170B CFAP299 CHD7 CHI3L2 CHID1 CHLSN CINP CLDN18 CLYBL CNIH3 COL11A2 COL18A1 COL23A1 COL5A1 COL6A3 COTL1 CPT1C CPZ CRCT1 CSGALNACT1 CTDP1 CTSB CXCR5 CYTH1 DBH DCBLD2 DENND2B DGKH DHX30 DISP2 DLG5 DNAH17 DSCAML1 DTNBP1 DTX4 EHD4 EIF3B ELANE ENTR1 EPHB3 ERC2 ERN2 EXOC2 FAM167A FARP1 FAXC FBXL19 FBXW8 FCER2 FFAR2 FGFR2 FKBP10 FLI1 FN3K FOXR1 FOXRED2 FTCD GAREM1 GATA4 GDF5 GFI1 GLB1L2 GOLGA3 GPIHBP1 GPR137B GPR142 GPR20 GRB10 GRHL3 GRIN2A GRIN2C GRK5 H1-7 HEXIM1 HHIPL1 HK3 HPSE2 HPX HRH1 HS6ST1 HSPA1L HTR4 IFFO1 IGFBP6 IGFBP7 IGLON5 IL36R INPP5J INSL3 IQCK IRF5 ITPR3 JARID2 KALRN KCNA5 KCNAB2 KDM4A KIF1A KLHDC9 KRT7 KRT82 KRTAP5-7 LAMP5 LCN10 LHPP LMTK1 LRP1 LRPAP1 LRRN1 LSM7 LTA MAD1L1 MAD2L1BP MAST1 MB21D2 MBP MFAP2 MICAL3 MLNR MME MN1 MROH7 MSGN1 MTCH1 MTHFD1L MTHFSD MYH11 MYO15A MYO1D MYOF MYT1L NCALD NCOR2 NCR3 NOTCH3 NR5A2 NRSN1 NRXN1 NTM NXN OBSL1 ODAD1 OR10A4 OXNAD1 P4HA2 PAG1 PAK6 PALM2AKAP2 PARD3 PC PCGF3 PEBP4 PEX11G PFKFB3 PGBD5 PHLDB1 PISD PLXNA2 PLXNC1 PODXL2 PRAG1 PRDM16 PREX1 PRKCZ PRKRIP1 PRMT7 PRR5-ARHGAP8 PRR5L PSKH2 PTP4A3 PTPRN2 PUS7 PXDN PXK RAB27A RASA3 RAVER1 RBFOX3 RBM38 RBM47 RCAN3 RCL1 RET RFLNB RFX2 RGS17 RHBDD2 RHOB RIPOR3 RPS6KA2 RPS6KB2 RPTOR RUNX3 RUVBL1 SAMD4A SCHIP1 SDK1 SEMA6A SERINC2 SFMBT1 SFN SGPL1 SH2D4B SH3PXD2A SH3PXD2B SIM1 SIPA1L3 SLC12A4 SLC12A7 SLC22A23 SLC2A9 SLC39A11 SLC45A4 SLC66A2 SLC6A5 SLC9D1 SLFN13 SLITRK1 SMAD3 SMTNL1 SNED1 SNRPB SNX29 SORL1 SOS1 SOX14 SP9 SPIRE2 SPTBN1 SRRM2 SSB SSTR1 ST6GALNAC3 ST8SIA5 ST8SIA6 STAB1 STAMBP STK32C SULF2 TAFA5 TBL3 TCERG1L TCF25 TCN2 TDRD7 TFAP2B TFIP11 TG TIAM2 TMCC2 TMEM150B TMEM184B TMEM273 TMEM91 TNFRSF19 TNNI1 TNS2 TNXB TOM1L1 TOP1MT TRAP1 TRAPPC12 TRAPPC9 TRMT61A TSNARE1 TTR UBE2Q1 UCP3 USP36 USP7 UST UVSSA VAC14 VEGFC VILL VOPP1 VPS26B VSTM2B VSX2 VTI1A VWA5B2 WDR83 WNT7A WNT8A XYLT1 ZC3H18 ZDHHC19 ZMIZ1 ZNF311 ZNF334 ZNF423 ZNF787 ZSCAN10 ZSCAN32

Column: mmc2.xlsx-Table_S14-Unnamed_9
Genes (1600): AARS2 ABCB4 ABCC1 ABI1 ABI3 ABR ABRACL ABTB3 ACLY ACOT11 ACOT7 ACP5 ACSL1 ACSM5 ACTN1 ACTN4 ACTR3 ACTR3C ADAD2 ADAM19 ADAMTS14 ADAP1 ADCY7 ADCY9 ADD3 ADGRB1 ADGRD1 ADGRG1 ADGRG7 ADH6 ADHFE1 ADIRF ADM5 ADPGK ADSS2 ADTRP AEBP1 AFF1 AFF3 AGAP1 AGBL2 AGO2 AGPAT3 AGTRAP AGXT AIG1 AKAP1 AKAP12 AKR1D1 AKT1 ALAS1 ALDH3B1 ALDH3B2 ALDH4A1 ALKBH5 ALOX12 ALOX5AP AMACR AMPD3 ANG ANGPT1 ANK1 ANKFY1 ANKRD1 ANKRD11 ANKRD33B ANKRD35 ANKRD40 ANKRD53 ANLN ANO7 ANO8 ANXA11 ANXA13 ANXA5 AOAH AOPEP AP1M1 AP1S3 AP2A1 AP2B1 AP2M1 AP3B1 AP3B2 APBA1 APBA2 APBB2 APOA4 APOBEC3H APOL3 APOL4 APOLD1 ARAP1 ARF5 ARHGAP12 ARHGAP15 ARHGAP22 ARHGAP25 ARHGAP26 ARHGAP27 ARHGAP31 ARHGAP32 ARHGEF10 ARHGEF10L ARHGEF17 ARHGEF26 ARHGEF7 ARID5B ARL2 ARL8A ARMC2 ARMC9 ARMH1 ARPC2 ARRB2 ARSB ART4 ARVCF ASAP1 ASAP2 ASB13 ASB6 ASB8 ASCL2 ASH1L ASPRV1 ASRGL1 ASXL2 ATAT1 ATF6B ATG13 ATG4D ATG5 ATG7 ATL3 ATN1 ATOH8 ATP5F1A ATP6V0C ATP8A2 ATP8B4 ATXN1 ATXN7L1 AVIL AXDND1 AZU1 B3GAT2 B3GNT2 B4GALT5 BAALC BACH2 BAHCC1 BAIAP2 BAIAP2L1 BAZ1B BCAM BCAS4 BCL11B BCL2L15 BCL7A BCR BDH1 BEST4 BFSP1 BLK BMP1 BRD1 BRD2 BRD3 BRI3 BTD BTN3A3 BUD31 C10orf105 C10orf95 C11orf42 C11orf86 C11orf87 C12orf71 C16orf89 C19orf38 C1QTNF7 C1orf216 C1orf35 C1orf54 C6orf62 CA13 CA6 CA8 CACHD1 CACNA1C CACNG2 CALM3 CALML4 CALR CAMK1D CAMK2G CAMKK2 CAMKMT CAMTA1 CAMTA2 CAPG CAPN12 CAPN14 CAPN2 CAPZA2 CARD9 CARS2 CASP7 CAST CATSPERB CBFA2T2 CBFA2T3 CBX6 CCDC102A CCDC12 CCDC185 CCDC27 CCDC30 CCDC33 CCDC40 CCDC88A CCDC88B CCDC88C CCDC92 CCL1 CCL27 CCND2 CCNI CCPG1 CCR3 CCR6 CCR8 CCRL2 CCSER2 CCT3 CD160 CD164L2 CD1D CD247 CD2BP2 CD300LF CD320 CD36 CD38 CD53 CD59 CD63 CD81 CD82 CD83 CDC42 CDC42BPB CDC42SE1 CDCA4 CDCP1 CDH23 CDH7 CDIP1 CDK14 CDK5 CDKAL1 CDKN1A CDYL CEACAM3 CEBPA CEBPE CECR2 CELF2 CELF4 CELSR1 CEMIP CEP104 CEP170B CEP350 CEP41 CEP72 CERS2 CFAP418 CFAP92 CFDP1 CHD2 CHD3 CHI3L1 CHIA CHIT1 CHLSN CHML CHN2 CHST15 CHSY1 CIBAR2 CIMAP2 CLASP1 CLASRP CLCN7 CLEC12A CLEC2D CLEC7A CLIC1 CLINT1 CLIP2 CLN6 CLN8 CLNK CLPS CLPTM1L CLSTN3 CMIP CMSS1 CMTM7 CNDP2 CNGA4 CNNM2 CNOT11 CNR2 COG3 COL11A2 COL13A1 COL16A1 COL1A1 COL22A1 COL23A1 COL5A1 COMP COPG1 COQ8A CORO1C CORO2B COX6A2 CPB2 CPEB4 CPNE2 CPNE6 CPZ CRACR2B CRAMP1 CRAT CRB2 CRCP CREB3L2 CREB3L3 CREB3L4 CRHBP CRISPLD2 CRLF3 CRTAM CRTC1 CRY2 CRYL1 CSF3 CSGALNACT1 CSMD1 CSPP1 CTDP1 CTDSPL CTSG CTSS CTSZ CTTNBP2 CUL1 CUL3 CUL5 CUX1 CUX2 CXCR2 CYB561D1 CYB5R2 CYB5R3 CYFIP1 CYFIP2 CYRIA CYTH3 DAPP1 DAXX DAZAP1 DCAF4L1 DCBLD1 DCPS DCTN2 DCUN1D2 DDAH1 DDAH2 DDC DEFA4 DENND2B DENND3 DEPDC1B DGKD DGKG DGKQ DHDDS DHODH DIABLO DIAPH3 DIDO1 DIP2C DISC1 DLC1 DNAH17 DNAJA4 DNAJB13 DNAJB14 DNM3 DNTT DOCK1 DOCK10 DOCK4 DOK1 DOK3 DOP1B DPYSL2 DRC8 DRD4 DRD5 DSTYK DTL DTNA DTNB DTX1 DUSP16 DYNC1I1 DYNLT4 DYNLT5 DYRK4 E2F5 EARS2 EBF3 ECHDC1 ECHDC2 ECSIT EDARADD EFCC1 EFEMP2 EFNA5 EFR3B EGFL8 EGLN1 EHBP1L1 EHD1 EHMT2 EIF2S1 EIF3A EIF3B EIF4E3 EIF4G3 ELANE ELK3 ELMO1 ELN ELOA ELOC ELOVL5 EMC1 EMCN ENC1 ENTPD1 EPC1 EPC2 EPCIP EPHA1 EPHB3 EPS8L3 EPSTI1 ERC1 ERCC1 ERCC8 ERG ERGIC1 ERI1 ERICH1 ERICH5 ERICH6 ERMARD ESD ESRRB ESYT3 ETS1 ETV6 EVI2A EVL EXOC2 EXT1 FAAP20 FAF1 FAM120B FAM13A FAM13B FAM163A FAM171B FAM174A FAM193B FAM216B FAM222A FAM222B FAM50B FAM53B FAM78A FARSA FBLN5 FBRSL1 FBXL18 FBXO32 FBXO4 FBXO6 FCAR FCMR FCN2 FCRL3 FER FGD4 FGF6 FHIP1A FHL2 FITM2 FKBP7 FLI1 FLNB FLOT1 FLT3 FNDC3A FNDC3B FOLR3 FOXH1 FOXK1 FOXK2 FOXN2 FOXP1 FOXP4 FRAS1 FRY FSCN2 FUT8 FXYD2 G0S2 GABBR1 GABRR1 GADD45GIP1 GAL3ST1 GALE GALNS GALNT2 GANAB GAS7 GDI2 GDPD5 GET1 GET4 GFI1B GFOD1 GGA2 GGT1 GHRL GIMAP1 GIMAP8 GINS3 GIT1 GJB6 GLB1 GLIS1 GLRX GNB3 GNG2 GNG7 GNGT2 GNPDA1 GPC6 GPD2 GPLD1 GPR161 GPR171 GPR19 GPR25 GPR4 GPRC5C GPSM3 GPT2 GPX1 GPX3 GRAMD2B GRB10 GREB1 GRHL2 GRID1 GRID2IP GRK4 GRK6 GRPEL1 GSAP GSE1 GSG1 GSN GSX1 GTF3C1 GTPBP2 GUCY1B1 GULP1 GXYLT2 GZMB GZMH GZMM H6PD HACL2 HAL HDAC11 HDAC4 HDAC7 HDC HDHD5 HDLBP HECW1 HEG1 HEXA HEXD HHIPL2 HIPK2 HIVEP3 HLA-DMB HLX HNRNPA2B1 HNRNPAB HNRNPLL HOXA11 HOXA7 HOXB4 HP HPCAL1 HPS4 HRH1 HS1BP3 HS3ST3B1 HSD17B8 HSH2D HYAL2 IBA57 ICA1 IER2 IFFO1 IFI27 IFIT3 IFT140 IGF1R IGF2R IGFBP4 IGFBP6 IKZF3 IL12RB1 IL12RB2 IL1R1 IL21R IL27 IL2RA IL2RB IL3 IL5RA IL6R IL7R IMPDH1 INF2 INPP5A INSYN2B IPCEF1 IQCB1 IQCE IQSEC1 IRAG2 IRF2 IRF5 IRS2 ISYNA1 ITGA5 ITGAE ITIH1 ITM2C ITPKB ITPR1 ITPRIP IWS1 JAK1 JAK3 JARID2 JAZF1 JDP2 JSRP1 KANK2 KASH5 KBTBD11 KCNAB2 KCNE1 KCNIP4 KCNJ6 KCNK5 KCNMA1 KCNQ1 KCTD10 KCTD4 KDM4A KDM4B KIAA0319L KIAA0513 KIAA1549L KIF13A KIF13B KIF1B KIF26B KIF2A KIF7 KIFC3 KIR2DL1 KLF1 KLF5 KLF6 KLHDC4 KLHL18 KLHL27 KLHL3 KLRD1 KNCN KRT72 KRT80 KRTAP12-4 KSR1 KY LAIR1 LAIR2 LAMTOR5 LAP3 LARP1 LARP4 LASP1 LCK LCNL1 LCP2 LDB1 LDB3 LDHA LDHD LDLRAD4 LEF1 LGALS3 LGALS8 LGR4 LHFPL2 LHPP LILRA2 LILRB4 LIMCH1 LIMD1 LIMD2 LIME1 LIMK2 LIMS1 LIN54 LIN7A LINGO3 LITAF LMO2 LMTK1 LOC728743 LPAR1 LPAR5 LPCAT1 LPIN1 LPIN2 LPP LRG1 LRIG1 LRMDA LRP1 LRP12 LRP1B LRPAP1 LRRC15 LRRC27 LRRC45 LRRC47 LRRC4B LRRC74A LRRFIP1 LRRK1 LSP1 LTA LTB LTBP1 LTK LY6D LY6G5C LY86 LYN LYSMD2 LYST LYZL4 LZTS1 M1AP MAB21L3 MACF1 MACROD1 MAD1L1 MAEA MAFF MAGI2 MALT1 MAP2K2 MAP2K6 MAP3K1 MAP3K6 MAP4K4 MAP7 MAPKAPK3 MARCO MARK3 MARVELD2 MAST4 MBOAT1 MBP MCCC1 MCCC2 MCF2L MCM2 MDFIC ME3 MED12L MED24 MED27 MEFV MEGF11 MEGF6 MEI1 MEIG1 MEST METAP1D METRNL METTL23 METTL8 METTL9 MFSD6 MGAT3 MGAT4B MGAT5 MGRN1 MIA2 MIB2 MICAL2 MICAL3 MICALL2 MIER1 MINK1 MKNK1 MKRN1 MLLT1 MLXIP MMP3 MMRN2 MPO MPP7 MPRIP MRE11 MRGPRE MRGPRG MRM3 MROH6 MROH7 MRPL34 MRPL52 MRPS22 MRPS6 MRTFA MS4A1 MS4A3 MSI2 MSRA MT2A MTG2 MTHFD1L MTURN MUC2 MUC5B MUCL3 MUS81 MVB12B MVD MXRA7 MYB MYCBP2 MYL3 MYL5 MYL6B MYLK MYLK2 MYMK MYO18A MYO1D MYOM2 N4BP2L1 NAA20 NADK NAPA NAPSA NARF NAV1 NAV2 NAV3 NCALD NCBP3 NCLN NCOA4 NCOR2 NCR3 NDE1 NDFIP1 NDRG1 NDRG2 NDUFAF6 NDUFS8 NDUFV1 NDUFV2 NEDD9 NEIL2 NEK5 NEK7 NELFA NEO1 NFATC1 NFE2L3 NHEJ1 NHSL1 NIBAN1 NIBAN3 NIN NINJ1 NINJ2 NIPA1 NKAIN2 NKD2 NME2 NMNAT2 NMT1 NNMT NOB1 NOCT NOD2 NOSIP NOTCH1 NPEPL1 NPTX1 NR1H3 NR1I2 NREP NRF1 NSFL1C NSMCE1 NSUN2 NTSR1 NUCKS1 NUGGC NUMA1 NUPR1 NXN NXPE3 OBSL1 OLFM4 OLFML1 OLIG1 OR10C1 OR10P1 OR1A2 OR1J4 OR2H2 OR52K2 OR6Y1 OSBPL10 OSBPL1A OSBPL5 OSCP1 OTUB1 OTUB2 OTULIN P4HB PACSIN1 PAFAH1B1 PALM PANK2 PANX1 PARD3B PARP10 PARP16 PARVA PARVG PAX7 PBX2 PCBP3 PCDH12 PCGF3 PCIF1 PCNT PCSK2 PCYT1A PDCD6IP PDE1C PDE3B PDE4B PDE4D PDE6H PDGFRB PDIA4 PDS5A PDZD8 PEAK1 PELI2 PEMT PER1 PER3 PEX14 PFDN1 PFDN5 PFKFB3 PGAM1 PGAP1 PGBD5 PGM1 PGS1 PHACTR2 PHC2 PHETA1 PHF21A PHTF2 PHYHIP PIDD1 PIEZO1 PIK3C3 PIK3CA PIK3CG PIK3R1 PIK3R5 PILRB PIP4P1 PITPNC1 PLA1A PLAA PLAAT5 PLAT PLCB2 PLCH1 PLEKHA1 PLEKHA5 PLEKHA7 PLEKHB2 PLEKHG3 PLEKHG5 PLEKHG6 PLEKHM2 PLOD1 PLPP3 PLSCR1 PLTP PLXNA2 PLXNA4 PLXND1 PNOC PNPLA1 PNPLA2 POFUT2 POLA2 POPDC3 POR PPM1F PPM1H PPM1L PPP1R10 PPP1R18 PPP1R1B PPP1R27 PPP2R5E PPP5C PRAM1 PRDM1 PRDM11 PRDM16 PRDM2 PRELID3B PREX1 PRF1 PRG2 PRKAA1 PRKAG2 PRKAR1B PRKCA PRKCD PRKCZ PRKD1 PRKN PRKRIP1 PROZ PRPF38B PRR5L PRRC2A PRRT1 PRRT4 PRSS36 PRSS55 PRTN3 PSCA PSD4 PSEN2 PSMB11 PSMB8 PSMB9 PSMD13 PSORS1C1 PTBP1 PTDSS2 PTK2B PTP4A1 PTPN14 PTPN6 PTPRA PTPRE PTPRF PTPRJ PTPRN2 PTPRS PTRH1 PUF60 PWWP2B PXK PXN PYCR2 QTGAL R3HCC1L RAB11FIP1 RAB11FIP3 RAB15 RAB19 RAB1A RAB2A RAB31 RAB37 RAB40C RAB5C RAB8B RADIL RAP1GAP RAP1GAP2 RAPGEF1 RAPGEF3 RARG RASA3 RBBP5 RBM19 RBM20 RBM23 RBM38 RBM47 RBMS1 RBPJ RBPMS RCAN3 RCC2 REC114 RELL1 RERE RET RETREG2 RFC2 RFT1 RFX7 RGL1 RGS10 RGS12 RGS13 RGS3 RHBDD1 RHBDF2 RHOBTB2 RIC8B RILPL2 RIN2 RIN3 RMDN1 RMND5B RNASE12 RNASE3 RNF144A RNF207 RNF216 RNF4 RNH1 RNLS RORA RORC RP1L1 RPH3AL RPN1 RPS12 RPS18 RPS6KA2 RPS6KB2 RPTOR RPUSD3 RREB1 RRM1 RRM2 RSRC2 RTBDN RTP5 RUFY1 RUNX3 RWDD2B S100A10 S100A11 S100A12 S100A6 S100A8 S100A9 S100P SACK1C SAMTOR SBF2 SCARB1 SCARB2 SCD SCEL SCLT1 SCN2A SCN2B SCRIB SCUBE2 SDK1 SDK2 SEC14L1 SEC16B SEC23A SECTM1 SEL1L SELE SEMA6B SERINC5 SERPINB2 SERPINB9 SETD1B SFT2D3 SFTPD SFXN1 SGK1 SGMS1 SH2B2 SH2D4B SH3BP2 SH3BP4 SH3BP5 SH3BP5L SH3PXD2B SH3RF2 SH3TC1 SHANK3 SHC1 SHE SHLD1 SHROOM3 SIK3 SIRT2 SIX2 SKAP1 SKI SLC10A1 SLC12A1 SLC12A4 SLC12A6 SLC12A7 SLC12A8 SLC13A4 SLC14A1 SLC15A4 SLC16A11 SLC19A1 SLC22A15 SLC23A1 SLC23A2 SLC24A4 SLC25A13 SLC25A18 SLC27A1 SLC29A3 SLC2A1 SLC2A12 SLC2A5 SLC2A9 SLC30A2 SLC35H1 SLC36A1 SLC36A3 SLC37A1 SLC38A10 SLC39A10 SLC43A2 SLC44A1 SLC44A3 SLC45A4 SLC46A3 SLC49A3 SLC49A4 SLC4A8 SLC51A SLC5A5 SLC5A6 SLC6A19 SLC6A2 SLC7A5 SLC7A7 SLC7A8 SLC9A1 SLC9A3 SLC9A9 SLC9D1 SLCO3A1 SLF1 SLIT1 SLPI SLX4 SMARCD2 SMG6 SMPD3 SMURF1 SNCA SNCG SNRNP48 SNTB1 SNX20 SNX29 SNX30 SOAT2 SOD3 SOFU1 SORCS2 SORL1 SORT1 SOX12 SP1 SP140 SPAG4 SPATA13 SPATA7 SPI1 SPIRE2 SPNS2 SPOCK2 SPPL2A SPRED2 SPSB1 SPTB SPTBN5 SQOR SREK1 SRGAP3 SRGN SRRM5 SSH1 SSH3 SSU72 ST14 ST3GAL1 ST3GAL4 ST7 STARD10 STARD6 STC2 STEAP3 STIM1 STIMATE STING1 STK10 STK35 STK38L STK40 STKLD1 STRN4 STYXL1 SUFU SULT1E1 SUMO3 SYCE3 SYNE3 SYNGR1 SYNJ2 SYNPO2L SYT2 SYT3 SYTL2 TAB2 TACSTD2 TANGO2 TBC1D1 TBC1D14 TBC1D16 TBC1D23 TBCD TBPL1 TC2N TCAP TCEA3 TCF23 TCN1 TCP10L TCP11L1 TECPR2 TEKTIP1 TENT4A TERF2 TESC TG TGFBRAP1 TGIF1 TGM4 TGOLN2 TH THRA TIAM1 TIFAB TIGD1 TIGIT TIMP2 TIPARP TK2 TLR4 TLR5 TM4SF19 TMC8 TMEM156 TMEM165 TMEM167B TMEM169 TMEM170B TMEM217 TMEM240 TMEM37 TMEM39A TMEM53 TMEM59L TMEM63A TMEM63B TMEM79 TMEM92 TMUB2 TMX1 TNFAIP8 TNFRSF17 TNFRSF19 TNFRSF8 TNIK TNIP1 TNIP3 TNKS TNN TNRC6A TNRC6C TOLLIP TOM1L2 TOP1MT TOR3A TP53INP2 TPRA1 TPRG1L TPST1 TRAF1 TRAF2 TRAF5 TRAF6 TRAK2 TRAM2 TRAPPC3 TRAPPC9 TRERF1 TRIM14 TRIM26 TRIM27 TRIM31 TRIM34 TRIM39 TRIM62 TRIM69 TRIM7 TRIM71 TRIO TRIOBP TRIP13 TRPC4AP TRPM2 TRPM5 TRPM6 TRPV1 TSHR TSHZ2 TSNARE1 TSPAN14 TSPAN16 TSPAN18 TSPEAR TSSK4 TTC38 TTC39A TTC7B TTLL4 TTN TTYH3 TUBA1B TUBB3 TUBGCP6 TXNDC11 TXNRD3 UBA3 UBAC2 UBALD2 UBE2O UBE2W UBE3A UBE4A UBR4 UBXN10 UCHL1 UCKL1 UNC80 UNG URGCP USP22 USP34 USP36 USP42 USP7 UXS1 VAC14 VAMP2 VANGL1 VARS2 VCAM1 VGLL4 VOPP1 VPREB1 VPS16 VPS18 VPS26B VPS28 VPS53 VSTM4 VWA7 VWA8 WBP1L WBP2 WBP2NL WDR1 WDR20 WDR27 WDR43 WDR46 WDR82 WDTC1 WFDC2 WHRN WIPF1 WIPI2 WRAP73 WWP2 XIRP1 XPNPEP1 XPO4 XXYLT1 YPEL2 YWHAG ZAP70 ZBTB16 ZBTB17 ZBTB38 ZBTB47 ZC3H11A ZC3H12D ZDHHC14 ZDHHC3 ZDHHC7 ZFAND2A ZFAND2B ZFAT ZFYVE28 ZGPAT ZMIZ1 ZMIZ2 ZNF234 ZNF335 ZNF365 ZNF385A ZNF414 ZNF423 ZNF438 ZNF516 ZNF608 ZNF692 ZNF800 ZNF827 ZNFX1 ZNHIT1 ZYX ZZZ3

Column: mmc2.xlsx-Table_S17-Unnamed_5
Genes (1528): AASS ABCB11 ABCB9 ABCC3 ABHD17C ABLIM2 ABLIM3 ABR ACADSB ACKR2 ACO1 ACP5 ACSL1 ACSL3 ACTG1 ACTN4 ACTR1B ACTR3B ACVRL1 ADAM11 ADAM12 ADAM8 ADAM9 ADAMTS10 ADAMTS16 ADAMTS3 ADAMTS7 ADAMTS9 ADAMTSL3 ADARB1 ADCY1 ADCY7 ADCY9 ADGRD1 ADH7 ADM5 ADRB3 ADRM1 AFF1 AFF3 AGAP1 AGAP3 AGPAT1 AHRR AJAP1 AK5 AK7 AKR1E2 AKT1 ALDH1A3 ALDH2 ALDH3B1 ALDH3B2 ALG10 ALG10B ALK AMD1 AMN AMPD3 AMPH ANAPC16 ANGPTL5 ANK1 ANK2 ANKMY1 ANKRD13A ANKRD30A ANKRD30BL ANKRD39 ANKRD46 ANKS1B ANKZF1 ANO1 ANO3 ANO9 AP3M1 APBA1 APBB3 APC2 APLF APOBEC3A_B AQP8 ARAP3 ARC ARHGAP10 ARHGAP20 ARHGAP29 ARHGAP39 ARHGEF10 ARHGEF12 ARHGEF3 ARHGEF4 ARID5B ARL8B ARMH3 ARMH4 ARNT2 ARPC1A ARPP21 ARRB1 ART5 ASB1 ASB3 ASPDH ASXL2 ATG101 ATOH8 ATOX1 ATP11A ATP1A2 ATP2A3 ATP2B2 ATP2B4 ATPSCKMT ATXN1 ATXN7L1 AUTS2 AZIN1 B4GALT2 B9D1 BAIAP2L1 BAIAP3 BARHL2 BATF3 BAX BCAN BCL6 BCL7A BCL7B BCO2 BDH1 BEND4 BHLHE41 BICC1 BIN1 BIRC5 BLVRA BMP8A BMPER BNIP3 BOD1 BOLA2 BRCA2 BRD2 BRD7 BRINP1 BRME1 BTBD19 BTC BTG3 BTG4 BUD13 C10orf90 C11orf68 C11orf91 C11orf96 C14orf180 C16orf95 C18orf21 C18orf54 C1QL1 C1orf94 C2 C2CD2 C3orf22 C4BPA C5orf52 C9orf40 CA12 CA13 CAB39 CACNA1A CACNA1D CACNB3 CADM4 CALCA CALCOCO1 CAMK2B CAMKMT CAMSAP1 CAMTA1 CAPG CAPN2 CAPZB CARD14 CARTPT CASP8 CAST CASTOR1 CBLN2 CBX4 CBX7 CBX8 CCDC152 CCDC170 CCDC57 CCDC62 CCDC83 CCDC85A CCDC88B CCDC9B CCK CCN2 CCN3 CCNG2 CCNY CCP110 CCZ1B CD109 CD40 CD7 CD83 CDC20 CDC23 CDC42EP2 CDC7 CDH13 CDH18 CDK1 CELF2 CELF4 CENPU CEP120 CEP152 CEPT1 CERKL CFAP45 CFAP46 CFL2 CGB8 CHAT CHCHD1 CHD2 CHD3 CHD5 CHD7 CHFR CHLSN CHRNA10 CHST1 CHST15 CHST2 CHST8 CHSY1 CIB4 CIDEA CIMAP1B CIMAP2 CIRSR CKB CLASP1 CLCN7 CLDN11 CLDN23 CLDN3 CLDND1 CLEC16A CLIC5 CLK4 CLN5 CLPTM1L CLRN3 CLXN CMSS1 CMTM7 CNEP1R1 CNGA3 CNIH3 CNN3 CNTN3 COG7 COL1A2 COL2A1 COL6A2 COMMD4 COPRS COPS7B COPS8 COQ9 CORIN COX10 COX4I1 CPEB4 CPNE5 CPSF4L CPT1A CPZ CRABP1 CRADD CRAMP1 CRCP CREB3L1 CREB3L2 CREG1 CRISPLD1 CRLS1 CRTAC1 CRY2 CRYM CSF1 CSF2RB CSGALNACT1 CSPP1 CSRP2 CTAGE1 CTBP1 CTDP1 CTDSP1 CTDSP2 CTNNA1 CTTNBP2 CTXN1 CUEDC1 CUEDC2 CUTA CUX1 CUZD1 CWF19L1 CXCL1 CXCL2 CXCL3 CXCR2 CXCR4 CXXC5 CYBRD1 CYFIP2 CYP11A1 CYP21A2 CYP26B1 CYP4F3 DAB2IP DACH1 DAPP1 DBX1 DBX2 DCAF5 DCAKD DDAH1 DDAH2 DDX10 DDX50 DDX52 DDX54 DDX60 DEK DENND1A DENND2B DENND5B DEPDC5 DEPTOR DERL3 DESI2 DEXI DGAT1 DGKG DGKI DHFR2 DHRS13 DIDO1 DIP2C DIPK1C DLEC1 DLX2 DLX4 DLX5 DMRT3 DMRTA2 DMXL1 DNAJB6 DNAJC16 DNAJC30 DNMT3A DOC2B DOCK2 DOCK9 DOK5 DPP6 DPP7 DPP9 DPYSL4 DRC9 DSCAML1 DTNB DTX2 DUSP22 DUSP6 DYNC2LI1 ECI2 EDNRB EED EEF1AKMT2 EEF1D EEIG1 EEIG2 EFS EGFL7 EGFLAM EGFR EHMT2 EID2 EIF2AK1 EIF2B5 EIF4A3 EIF4ENIF1 EIF5A EIPR1 ELF2 ELFN1 ELOVL6 ELP6 EME2 EML6 ENPP1 ENTPD1 ENTPD4 EOMES EPAS1 EPB41L1 EPC2 EPCAM EPCIP EPHA2 EPHA4 EPHA6 EPHB1 EPHB3 EPM2A EPN2 EPO EPOR EPS8 ERI3 ERICH6B ERN2 ESR1 ESRRB ESRRG ESS2 ESYT1 ESYT2 ETV1 ETV5 EVPL EVX2 EXOC2 EXOC6B EXTL3 EYA1 EYA4 FAAP20 FABP5 FADS2 FAM107B FAM151B FAM171A2 FAM193A FAM216A FAM234B FAM50B FAM78B FAM90A10 FANK1 FARP1 FAS FASTKD4 FAT1 FAT3 FBF1 FBP1 FBRSL1 FBXL13 FBXL17 FBXL6 FBXO2 FBXO25 FBXO8 FBXW11 FCHSD2 FGF11 FGFR3 FKBP2 FLG FLI1 FLNB FLNC FLOT1 FLT1 FLT4 FMO4 FOXD2 FOXD3 FOXD4 FOXF1 FOXG1 FOXI1 FOXI3 FOXJ3 FOXK1 FOXL1 FPR1 FRAT2 FREM2 FREM3 FRMD4A FSD1 FYN FZD1 FZD2 FZD3 FZD5 FZD7 GABBR1 GABBR2 GABRA2 GABRB3 GADD45G GAK GALNT10 GALNT17 GALNT9 GALR1 GATA2 GATA4 GATB GCC2 GDF1 GFPT1 GGTA1 GHR GID4 GIMAP4 GJA5 GJC2 GJC3 GLI2 GLI3 GLIS2 GLOD4 GLRX3 GLS2 GLT1D1 GLT8D1 GLUL GLYR1 GNA14 GNAI2 GNAS GNL1 GNL3 GOLGA7B GP2 GPATCH1 GPATCH3 GPBP1 GPBP1L1 GPR135 GPR142 GPR148 GPR157 GPR161 GPR35 GPR6 GPRC5C GPRIN3 GPSM3 GPX6 GRB10 GRB14 GRIA2 GRK5 GRK7 GRM7 GRN GSDMD GSDME GSE1 GSTA5 GSTO1 GTF2H4 GUCY1A2 GUSB H1-8 H3-3A H3C11 H4C7 HAAO HACD3 HAL HAND1 HAND2 HCAR1 HDAC2 HDAC4 HEG1 HEMGN HES1 HEXB HGS HHAT HINT1 HINT2 HIPK2 HK2 HLA-DMA HLA-DPA1 HLA-DQA2 HLA-DQB2 HLA-DRA HLA-DRB5 HLA-G HLF HMGN4 HNRNPC HNRNPDL HNRNPF HNRNPLL HOPX HOXA11 HOXB2 HOXC12 HOXC4 HPF1 HS3ST5 HSD11B1 HSPA12A HSPE1-MOB4 HTR7 HYKK IBA57 ID2 IFFO2 IFI6 IFT38 IGDCC4 IGFL4 IGFN1 IL17D IL17REL IL18BP IL1A IL22RA1 IL6ST IL7 IMP3 IMPDH2 ING1 INHBC INPP4B INS-IGF2 INSYN1 INTS8 IQCE IQSEC1 IRAG1 IRAK4 IRF2BPL IRF4 IRF5 IRF8 IRX4 ISYNA1 ITPK1 ITPRID2 JADE2 JAKMIP1 JARID2 JAZF1 JMJD1C JRKL JUP KANSL2 KAZALD1 KAZN KCNA1 KCNA3 KCNAB3 KCNC1 KCNE3 KCNH3 KCNIP1 KCNJ5 KCNK17 KCNK9 KCNMB3 KCNQ1 KCNQ2 KCNQ4 KCNQ5 KCP KCTD6 KCTD7 KDM2A KDM4A KDM4C KHDC3L KIAA1217 KIF5A KIRREL1 KLF10 KLF15 KLF16 KLF6 KLHL14 KLHL26 KLHL29 KLHL30 KLK6 KPNA4 KRCC1 KRT12 KRT23 KRT4 KRT7 KY KYNU LAMA1 LAMP1 LBX1 LCE1B LCLAT1 LCP2 LDB2 LFNG LGI2 LHFPL6 LHX3 LHX8 LIMK2 LIMS1 LIN7A LMO4 LMX1B LONRF1 LOXL2 LPCAT4 LRATD2 LRBA LRFN1 LRRC2 LRRC59 LRRC7 LRRC8B LRRC8D LRRFIP1 LSP1 LTA LTB LVRN LYZ MAB21L3 MACF1 MACIR MAD1L1 MAEA MAF MAML1 MAN1A2 MAP2K2 MAP3K7 MAP4 MAP9 MAPK15 MAPK8IP3 MARCHF10 MARCHF11 MARCHF3 MARCHF4 MARCHF6 MARCKS MAST4 MCIDAS MCUB MDGA1 MDGA2 MDH1 MDM4 MED12L MEIS1 MEOX2 MEST METRNL MEX3C MFSD11 MGRN1 MGST2 MICA MICAL2 MICB MIP MISO1 MITF MKI67 MKRN3 MLH1 MLLT10 MMP10 MMP17 MN1 MOB2 MOG MON1A MON2 MORN1 MPDU1 MPG MPPED2 MRNIP MROH5 MRPL19 MRPL33 MRTFB MS4A3 MSLN MSRB3 MSX1 MSX2 MTARC2 MTERF3 MTHFD2 MTHFSD MUC21 MUC5B MUCL3 MVB12B MYADM MYBL1 MYEOV MYH3 MYO18A MYO3A MYOM2 MYPN MYT1L N4BP1 NADK2 NADSYN1 NAIF1 NANS NAT16 NAXD NAXE NBEA NCALD NCBP2 NCOR2 NDE1 NDOR1 NDRG1 NDUFB7 NEBL NECAB2 NECTIN1 NEDD1 NEDD9 NEK2 NES NETO1 NEURL3 NFATC3 NFE2L2 NFRKB NGF NHLH2 NHSL1 NICOL1 NID1 NIPAL3 NKAIN2 NKAIN3 NKPD1 NKX2-1 NKX2-3 NKX2-5 NKX6-2 NLRC5 NLRP4 NME9 NMNAT2 NMRAL1 NOCT NOTCH4 NOTO NOVA1 NPAS3 NPFFR1 NPM3 NPPA NPS NPW NR1D1 NR2F6 NR4A2 NR5A2 NRDE2 NREP NRF1 NRG2 NRGN NRIP1 NRXN1 NRXN3 NSD1 NSD3 NT5C2 NTM NTN1 NTRK1 NUFIP2 NUMA1 NUP98 NXPE4 OBI1 OC90 ODF1 OIT3 OLFML1 ONECUT3 OPLAH OR12D2 OR2J2 OR52E2 OR5H15 OSBPL2 OSBPL5 OXLD1 OXR1 P2RY2 PACRG PACS2 PACSIN3 PADI1 PALLD PAM PANK3 PANX1 PARD3B PARD6G PARVA PASK PATJ PAX2 PCBP1 PCDH10 PCDHA1 PCDHB16 PCDHGA1 PCNT PCSK1 PCSK5 PCSK6 PDCD11 PDCD7 PDCL PDE1A PDE4A PDE5A PDE6B PDGFRA PDIA4 PDK1 PDLIM5 PDRG1 PDZRN4 PEBP4 PECR PER1 PFDN6 PFKP PGC PGRMC2 PHC3 PHF21B PHIP PHOSPHO2-KLHL23 PHOX2A PHOX2B PIAS4 PIGM PIGV PIK3CD PISD PITPNC1 PITPNM1 PIWIL3 PKD1L2 PKD2L2 PKIB PLA2G2D PLA2R1 PLCH1 PLD6 PLEC PLEKHD1 PLEKHF1 PLEKHG1 PLGRKT PLPPR3 PLTP PLXDC1 PLXNB2 PNPLA1 PNPLA8 POLR3E POM121L12 POTEA POTEJ POU2AF2 POU3F2 POU3F3 PPFIBP2 PPIAL4F PPIC PPM1A PPM1B PPM1N PPP1R10 PPP1R18 PPP1R26 PPP1R3E PPP1R3G PPP2R2A PPP2R2C PPP3CA PPP4R4 PPY PRAMEF2 PRDM16 PRDM4 PRELID1 PRKACA PRKAR1B PRKCG PRKD1 PRKG1 PRKN PROX1 PRPF40A PRR5L PRRT1 PRRX1 PRSS54 PSD3 PSMB8 PSTPIP2 PTGFRN PTH1R PTMA PTPN11 PTPN13 PTPN21 PTPN6 PTPRCAP PTPRN2 PTPRS PUM3 PURA PYROXD2 PYY QTGAL QTMAN RAB11FIP2 RAB11FIP4 RAB19 RAB23 RAB30 RAB3GAP2 RAB6C RAMP3 RAP1GDS1 RAPGEF2 RARA RASAL1 RASGEF1B RASGRF1 RASSF3 RASSF4 RBBP4 RBM19 RBM45 RBM46 RBM47 RBM6 RBMS3 RBPMS RC3H1 RCN1 RDH8 RECQL5 REEP1 RERE RESF1 RETREG1 RFC4 RFX2 RGL3 RGMA RGPD3 RGS12 RGS3 RHBDF2 RHBG RHPN1 RIMBP2 RIMKLB RIMS1 RING1 RIPK4 RLBP1 RMI2 RNF169 RNF170 RNF19B RNF26 RNF39 RNF6 RNPS1 ROBO2 ROBO3 RPL10L RPL11 RPL13 RPL38 RPLP2 RPS3 RPS6KA2 RPS7 RPTOR RSRP1 RTKN2 RTN1 RTN4 RUNX1T1 RUNX2 RWDD1 RXRB S100A11 S100A5 SAG SALL1 SALL3 SAMD14 SAMD3 SAMD4A SAMD5 SARM1 SART1 SATB2 SCAND3 SCARB1 SCD SCEL SCN1A SCN2A SCO2 SCT SCUBE1 SCUBE3 SDK2 SECTM1 SEMA5A SEMA6D SEPTIN4 SEPTIN7 SESN3 SETD3 SFRP2 SFRP5 SFSWAP SFXN3 SFXN5 SGCZ SGPP1 SGPP2 SGSM2 SH3BP4 SH3PXD2A SHANK1 SHANK2 SHCBP1 SHF SHH SHISA6 SHISAL2B SHROOM1 SIDT2 SIGIRR SIGLEC10 SIPA1L3 SIX1 SIX3 SKAP2 SLC16A3 SLC16A9 SLC18A2 SLC1A5 SLC1A7 SLC20A2 SLC23A2 SLC25A36 SLC29A1 SLC2A5 SLC35D3 SLC35F1 SLC49A3 SLC5A12 SLC5A2 SLC61A1 SLC66A2 SLC6A19 SLC6A2 SLC6A3 SLC6A7 SLC9A3 SLC9D1 SLX4 SMAD2 SMARCA2 SMARCA4 SMIM29 SMOC1 SMOC2 SMURF1 SNCB SND1 SNPH SNRNP200 SNRPF SOCS2 SORBS3 SORL1 SOX1 SOX11 SOX6 SP8 SPACA7 SPAG4 SPAG9 SPATA13 SPATC1 SPATS2L SPECC1 SPIDR SPMIP2 SPMIP3 SPNS2 SPRR2A SRF SRRM3 SRRT SRSF2 SSC5D ST3GAL6 ST6GAL1 STAB1 STAR STAT1 STC2 STIMATE-MUSTN1 STK10 STK32B STK32C STK39 STKLD1 STMND1 STOML1 STOX2 STPG2 STRN STX1A STXBP5L SUGCT SULF2 SUSD6 SUV39H2 SVEP1 SYDE2 SYNDIG1 SYNGAP1 SYNJ2 SYNPO2L SYPL1 SYT15 SYT7 SYTL3 SZT2 TACC3 TACSTD2 TADA1 TAMALIN TANC1 TAPBP TARBP2 TARS1 TASOR2 TBC1D12 TBC1D14 TBC1D9B TBX15 TBX2 TBX20 TBX21 TCEANC2 TCERG1L TCF7L2 TCTN2 TDRD1 TDRP TEAD1 TELO2 TENM2 TENM4 TENT5B TENT5C TERT TEX30 TFAP2A TFAP2B TFAP2D TFG TG THAP12 THBS4 THNSL2 THOP1 THRB THSD7A THUMPD2 TIAM1 TIAM2 TIGD1 TLE4 TLX1 TLX3 TM6SF1 TM9SF1 TMC1 TMCC3 TMCO5A TMEM106B TMEM117 TMEM131L TMEM132C TMEM171 TMEM174 TMEM175 TMEM184A TMEM184B TMEM200A TMEM230 TMEM237 TMEM33 TMEM39A TMEM59L TMEM63B TMEM65 TMEM97 TMTC1 TNFAIP8 TNFRSF25 TNK2 TNRC18 TNS2 TNS3 TNXB TOLLIP TOM1L1 TOM1L2 TOP1MT TPD52L1 TPO TPT1 TRAF2 TRAF3IP2 TRAM2 TRAPPC12 TRAPPC2L TRDMT1 TRIB1 TRIL TRIM15 TRIM27 TRIM39 TRIM64C TRIM7 TRIM8 TRIM9 TRIO TRIP13 TRRAP TSBP1 TSEN34 TSGA13 TSNARE1 TSPAN17 TSPAN4 TSPEAR TTC34 TTC39A TTK TUBB2B TUBGCP2 TUBGCP3 TULP4 TUSC1 TWF2 TXNDC11 TYW2 UBAP2L UBE2D2 UBL7 UBP1 UBR2 UCN2 UCP1 UFSP2 UNC5CL UNC93B1 UNCX UNKL UPK3A UROC1 USH1G USP1 USP10 USP3 USP30 USP33 USP43 UST UXS1 VAMP1 VASH2 VAV2 VAX2 VDAC1 VEGFA VGLL3 VIL1 VIPR2 VPS13B VPS28 VRK1 VSTM2L VSTM4 VWA3B VWA5B2 WAC WBP2 WDR1 WDR20 WDR37 WDR41 WDR47 WFS1 WIPF1 WNT7B WNT9B WSCD1 WT1 WWOX XDH XKR5 XKR6 XPNPEP3 YAF2 YARS2 YBEY YWHAH YY1 ZBED8 ZBTB16 ZBTB35 ZBTB38 ZBTB40 ZBTB9 ZDHHC16 ZEB1 ZFAND2A ZFHX3 ZFP28 ZFP36L1 ZFP36L2 ZFP42 ZFR ZFR2 ZFYVE9 ZG16B ZHX1 ZIC1 ZIC4 ZKSCAN1 ZMYND10 ZNF2 ZNF217 ZNF22 ZNF222 ZNF273 ZNF277 ZNF292 ZNF3 ZNF311 ZNF34 ZNF341 ZNF385C ZNF391 ZNF407 ZNF44 ZNF496 ZNF559-ZNF177 ZNF608 ZNF623 ZNF624 ZNF638 ZNF644 ZNF655 ZNF664-RFLNA ZNF669 ZNF727 ZNF770 ZNF776 ZNF84 ZNF862 ZNF92 ZNHIT2 ZNRF1 ZNRF2 ZSCAN21 ZSWIM2
